Paper: PMC9612635
Source: Rummagene, which extracts columns of genes from supplementary tables. Genes are given as human symbols even where the study used another organism, and not in the table's order.

Column: v1.xml-Table_1-Abbrev
Genes (34): ATXN7 DMPK NOP56 NOTCH2NLC PPP2R2B MARCHF6 TBP TAF1 ATN1 AFF2 GP1BA HTT RUNX2 AR COL8A2 PHOX2B CSTB HOXD13 JPH3 SAMD12 DAB1 TWNK CACNA1A TNRC6A FOXL2 CBL ATXN3 YEATS2 RFC1 PABPN1 ATXN10 ATXN1 GAD1 CNBP

Column: v1.xml-Table_1-Host_gene
Genes (48): DIP2B CACNA1A FMR1 FXN CNBP GIPC1 YEATS2 ATXN2 COMP PPP2R2B DMPK HOXD13 ATXN1 SOX3 XYLT1 AR JPH3 ATN1 FOXL2 RFC1 AFF3 MARCHF6 ATXN7 DAB1 TNRC6A NOTCH2NLC TAF1 TBP RUNX2 STARD7 GLS HOXA13 SAMD12 ARX LRP12 ATXN10 ATXN3 AFF2 TCF4 RAPGEF2 PABPN1 NOP56 CBL ZIC2 CSTB PHOX2B ZNF713 HTT
